Paper: PMC7456016
Gene lists read by software from the paper's tables and supplementary files (Rummagene). Names were converted to human gene symbols, whatever the organism studied; row order is not kept.

Column: 13040_2020_Article_221.nxml--Gene
Caption: Genecards databases. Further, 68 putative targets of EU-RAB were obtained after integrating and connecting **1**  Potential targets of Eucommia ulmoides (EU)-Radix Achyranthis Bidentatae (RAB) against Osteoarthritis (OA)GSTM1PGRESR1IKBKBMAPK8ALBCTNNB1CASP7GSK3BDRD2NR3C1ESR2FOSL1CYCSNOX5TEP1MCL1
Genes (17): ELK1, CCND1, PPARG, EGFR, FOS, EIF6, CASP9, CASP3, TP63, PTGS1, IL6, BCL2, RELA, F7, PLAU, AR, VEGFA

Column: 13040_2020_Article_221.nxml--Gene_1
Genes (17): SELE, PTGER3, PRKCA, HIF1A, ICAM1, NOS3, BIRC5, CAV1, CASP8, POR, VCAM1, NFKBIA, CYP3A4, HSPB1, CYP1A1, ERBB2, MYC

Column: 13040_2020_Article_221.nxml--Gene_2
Genes (17): COL3A1, ALOX5, NFE2L2, IGF2, DIO1, CRP, AHR, IGFBP3, CTSD, NR1I3, RUNX2, HSF1, GSTP1, PON1, IRF1, CCNB1, PARP1

Column: 13040_2020_Article_221.nxml--Gene_3
Genes (17): IKBKB, CASP7, GSTM1, MAPK8, PGR, MCL1, NOX5, ESR2, CTNNB1, ALB, FOSL1, CYCS, NR3C1, DRD2, ESR1, GSK3B, TEP1
